Paper: PMC7498497
Gene lists read by software from the paper's tables and supplementary files (Rummagene). Names were converted to human gene symbols, whatever the organism studied; row order is not kept.

Column: 401_2020_2193_MOESM2_ESM.xlsx-S1-Table_S1_Differentially_expressed_genes_in_NHD_patients
Caption: Supplementary material 2 (XLSX 118 kb)
Genes (2130): A4GALT, AADACL4, AADAT, AARS1, ABCA2, ABCC5, ABCD1, ABCD2, ABCG2, ABCG4, ABHD13, ABLIM1, ACAA1, ACBD6, ACHE, ACMSD, ACO1, ACOT1, ACOT2, ACOT4, ACOT8, ACOX1, ACOX3, ACP6, ACR, ACSL5, ACSL6, ACSM5, ACTR5, ACVR1C, ACVR2A, ACY1, ADA, ADAM10, ADAM15, ADAM8, ADAMDEC1, ADAMTSL5, ADAP2, ADCK2, ADCY1, ADCY3, ADCY6, ADGRE2, ADGRG7, ADHFE1, ADI1, ADIPOR1, ADISSP, ADORA2B, ADORA3, ADRA2B, AFAP1L1, AFDN, AGO1, AGPAT4, AGRP, AGTPBP1, AGTRAP, AHNAK, AHNAK2, AHR, AHSA1, AIF1, AIFM2, AK8, AKAP11, AKAP4, AKR1A1, AKR1B1, AKR1C1, ALAD, ALCAM, ALDH1A2, ALDH2, ALDH6A1, ALDOC, ALG3, ALG9, ALOX12, ALOX5AP, ALPK3, AMPD3, ANGPT2, ANGPT4, ANKRA2, ANKRD12, ANKRD29, ANKRD33, ANKRD34A, ANKRD36C, ANO5, ANO6, ANP32B, ANTXR2, ANXA11, ANXA6, AOAH, AP1AR, AP1S1, AP1S2, AP5B1, APBB1, APC, API5, APIP, APOC1, APOC3, AQR, ARCN1, ARF6, ARFGAP3, ARHGAP18, ARHGAP26, ARHGAP31, ARHGAP42, ARHGAP6, ARHGDIA, ARHGDIB, ARHGEF11, ARID4A, ARID4B, ARK2N, ARL10, ARL11, ARL6IP5, ARL8B, ARMC9, ARSA, ARSD, ARSG, ASB2, ASB7, ASIP, ASMTL, ASNS, ASPHD1, ATF3, ATF6, ATG3, ATG4B, ATL3, ATMIN, ATOSA, ATOX1, ATP10A, ATP11C, ATP13A1, ATP2B1, ATP4A, ATP6AP1, ATP6V0A2, ATP6V0D2, ATP6V1F, ATP8B1, ATP9A, ATXN7L1, ATXN7L3B, AZI2, B3GALT2, B3GNT2, B4GALT1, B4GALT6, BABAM2, BACH1, BAG1, BAG3, BAIAP2, BAIAP2L1, BANP, BBLN, BBX, BCAP31, BCCIP, BCL3, BCL6, BCL7A, BCL7B, BCOR, BECN1, BEST1, BHLHE41, BID, BIN3, BIRC3, BIVM, BLTP3A, BLVRB, BMP2K, BMP8A, BMPR2, BNIP3L, BOD1, BOD1L1, BRD10, BRI3, BTF3L4, BTG2, BTG3, BTK, BTLA, C11orf24, C11orf87, C12orf75, C18orf21, C1GALT1, C1QTNF9B, C1orf122, C1orf94, C20orf96, C21orf91, C3, C3orf18, C3orf49, C5orf24, C6orf132, C6orf52, C9orf72, C9orf78, CA13, CA2, CA5A, CABP4, CALCR, CALML4, CAMSAP2, CAPZB, CARD11, CARD16, CARD6, CARS1, CASC3, CASP4, CASTOR1, CAVIN2, CBR4, CCDC112, CCDC117, CCDC127, CCDC59, CCDC8, CCDC88C, CCDC91, CCL13, CCL14, CCL18, CCL2, CCL22, CCL23, CCL3, CCL3L3, CCL4, CCL4L2, CCL7, CCND2, CCND3, CCNDBP1, CCNL2, CCNYL1, CCR1, CCR6, CCSER1, CCT6B, CCZ1, CD14, CD151, CD163, CD163L1, CD164, CD1A, CD1B, CD1E, CD22, CD226, CD2AP, CD300A, CD300LB, CD300LF, CD33, CD38, CD44, CD47, CD48, CD52, CD59, CD5L, CD83, CD8B, CD93, CDA, CDC123, CDC26, CDC42BPA, CDC42EP4, CDC73, CDH18, CDH22, CDH23, CDIP1, CDK18, CDK5, CDKL4, CDPF1, CEBPZ, CELA3B, CEMIP2, CENPT, CENPV, CEP135, CEP295NL, CEP350, CEP70, CFAP300, CFAP418, CFAP46, CFAP53, CFAP77, CFB, CFDP1, CFLAR, CFP, CGAS, CHD1, CHIT1, CHLSN, CHMP5, CHN2, CHP1, CHPF, CHRAC1, CHSY3, CHURC1-FNTB, CIB2, CIITA, CIPC, CIROZ, CLDN12, CLEC10A, CLEC4A, CLEC4D, CLEC4E, CLEC5A, CLEC6A, CLEC7A, CLGN, CLINT1, CLIP4, CLK4, CLMP, CLN5, CLNS1A, CLSTN1, CMKLR1, CNFN, CNIH3, CNOT11, CNOT2, CNTN3, CNTRL, CNTROB, COL11A2, COL6A1, COLEC12, COLQ, COMMD3-BMI1, COP1, COPS6, COPZ1, COQ10A, CORO1A, CORO2A, COX6B2, COXFA4, CPEB2, CPED1, CPNE8, CPSF1, CPSF4L, CPT1B, CPTP, CR1, CRABP2, CRACR2A, CRADD, CREB1, CREBL2, CRELD2, CRHR1, CRIM1, CRISP1, CRISPLD2, CRNKL1, CRYBG3, CSF1, CSF2RA, CSF2RB, CSRNP3, CTNNBL1, CTNND1, CTRB2, CTSC, CTSD, CTSK, CTSO, CTTNBP2NL, CWC15, CWC22, CXCL1, CXCL5, CXCL6, CXCR1, CXCR5, CXXC5, CXorf38, CYB5A, CYB5R2, CYB5R4, CYBB, CYGB, CYP11A1, CYP19A1, CYP2S1, CYP4A22, CYP4X1, CYREN, CYRIA, CYTH2, CZIB, DAPP1, DARS1, DBNL, DBP, DCAF12, DCLRE1B, DCP2, DCPS, DCSTAMP, DCTD, DCUN1D4, DCUN1D5, DDI2, DDIT4, DDIT4L, DDTL, DDX1, DDX59, DEDD2, DEFB115, DEFB130A, DEGS1, DENND11, DENND1C, DENND2D, DENND3, DENND4C, DENND5A, DENND5B, DEPTOR, DESI2, DGAT1, DGKH, DGKZ, DHRS1, DHRS11, DHRS12, DHRS3, DHRS4, DHRS4L2, DHRS7C, DHRS9, DHX29, DHX33, DIABLO, DIAPH2, DIP2C, DIPK2A, DIRAS1, DIS3, DKC1, DKK2, DLG5, DMRT3, DMXL2, DNA2, DNAJA1, DNAJA2, DNAJB2, DNAJB6, DNAJC13, DNAJC17, DNAJC19, DNAJC21, DNAJC3, DNAJC9, DNASE1L3, DNHD1, DNM1L, DNMT1, DNTTIP2, DOCK1, DOCK11, DOCK2, DOCK4, DOK1, DOLPP1, DOP1B, DOT1L, DPH6, DPM1, DPP7, DPP8, DPY19L2, DPYSL2, DPYSL3, DRAM1, DRC11, DRG1, DSC2, DSE, DTX4, DUSP6, DVL1, DYNC1LI1, DYNC2H1, DYNLT2B, DYNLT3, DYNLT5, DYSF, EBI3, EBLN2, ECHDC2, ECM1, EDEM1, EDEM3, EEF1D, EEF2K, EEIG2, EGR1, EGR2, EHBP1, EHD1, EID1, EID3, EIF1AX, EIF2AK2, EIF2S1, EIF2S2, EIF3C, EIF3E, EIF3H, EIF4B, EIF4E2, EIF4H, EIF5A2, EIF5AL1, ELL2, ELMO2, ELOC, ELOVL7, EMD, EME1, EMP1, EMP3, EMSY, ENAH, ENO2, ENOX2, ENPP2, ENPP3, ENTPD7, EPAS1, EPB41L1, EPB41L3, EPB42, EPDR1, EPHB2, EPHX4, EPN2, EPS15, ERAP2, ERBIN, ERC1, ERCC4, ERCC6, EREG, ERGIC1, ERMARD, ERMP1, ERVH48-1, ESR1, ETS2, ETV3, EVI2A, EVL, EXOC6B, EXT1, EYS, F13A1, FABP3, FABP4, FABP5, FAM114A1, FAM131A, FAM135A, FAM149B1, FAM169A, FAM174C, FAM20A, FAM20C, FAM32A, FAM3A, FAM3C, FAM86B1, FAM89A, FAM89B, FANCA, FANCD2OS, FANCL, FAP, FAR1, FAR2, FARP1, FBN2, FBXO15, FBXO47, FCAR, FCGR2B, FCHO1, FCHO2, FCMR, FCN1, FDX1, FEZ1, FFAR2, FGF3, FGFBP2, FGFR1, FGR, FHIT, FHL1, FHOD1, FIGNL2, FILIP1, FILIP1L, FJX1, FKBP4, FKBP5, FKBP9, FLNB, FLOT1, FLT1, FN1, FNBP1, FNDC3B, FNIP2, FOLR1, FOLR3, FOXI1, FOXN2, FOXO1, FPR3, FRS2, FSCN3, FTO, FYB1, FZD7, G0S2, G3BP1, G6PD, GAB1, GAB2, GABBR1, GAL, GALM, GALNT12, GAPT, GASK1B, GATD1, GBA1, GCC1, GCG, GCH1, GCHFR, GCM1, GCNT2, GDAP2, GDF15, GDPGP1, GEM, GFI1, GFOD1, GGA1, GGT1, GID4, GIP, GIPC3, GJA9, GJC3, GK, GLDC, GLI3, GLIS3, GLRA2, GLYAT, GLYATL2, GM2A, GMDS, GNA15, GNAI3, GNPTAB, GOLGA2, GOLGA7B, GOLGA8A, GOLGA8J, GOLIM4, GOLM1, GOLM2, GORASP2, GPA33, GPAA1, GPAT2, GPAT3, GPC3, GPC4, GPCPD1, GPD1, GPER1, GPHN, GPR101, GPR137C, GPR141, GPR162, GPR180, GPR25, GPR39, GPR68, GPR82, GPR84, GPRASP1, GRAMD2B, GRB2, GREM1, GRID2, GSDMA, GSG1, GSK3B, GTF2F2, GTF3C3, GUCY2F, GUSB, GYPB, H2AC12, H2BC13, H3-3A, H3-3B, H4C11, H4C12, HACD1, HAMP, HAPSTR1, HAVCR1, HAVCR2, HBD, HBE1, HBP1, HCK, HCST, HDAC3, HDDC3, HDHD3, HEATR6, HES4, HGH1, HIC2, HIF1A, HILPDA, HIPK3, HIVEP1, HK3, HLA-DQA2, HLA-DRA, HLA-DRB5, HM13, HMBOX1, HMBS, HMCES, HMG20B, HMGA1, HMGXB4, HMX3, HNMT, HNRNPC, HNRNPR, HOMER2, HOOK3, HOXA6, HPCAL1, HPGD, HPN, HPSE2, HRH1, HS3ST3B1, HSD11B1, HSD17B10, HSD17B14, HSD3B7, HSPA13, HSPA1A, HSPB1, HSPB8, HTATSF1, HTR3A, HTRA4, HYKK, ICAM1, ICAM2, ICE1, ICOS, ID3, IDS, IER2, IER3, IFIH1, IFIT1, IFIT5, IFITM10, IFNA10, IFNA6, IFNAR1, IFNAR2, IFNGR1, IFNGR2, IFNLR1, IFT20, IFT38, IFT52, IFT57, IFT74, IFT80, IFT88, IGFBP3, IGFBP7, IK, IKZF2, IKZF5, IL10RA, IL11RA, IL12RB2, IL13RA1, IL1A, IL1B, IL1R2, IL1RN, IL24, IL2RA, IL36G, IL3RA, IL6, IL6ST, IL7, ING4, INO80E, INPP5D, INTS12, INTS7, IP6K2, IPMK, IPO9, IQCE, IQCF1, IQGAP1, IQGAP2, IQGAP3, IRAK1, IRAK2, IRAK3, IRAK4, IRX4, ISYNA1, ITGA3, ITGAL, ITGAX, ITGBL1, ITM2B, ITPK1, ITPKB, ITPR2, ITSN2, JADE3, JAGN1, JAK2, JAKMIP2, JARID2, JMJD8, JUN, KALRN, KARS1, KATNA1, KBTBD2, KCNA10, KCNA2, KCNAB2, KCNB2, KCND3, KCNE1, KCNJ1, KCNJ14, KCNJ15, KCNJ2, KCNK13, KCNMA1, KCNQ4, KCNV2, KCP, KCTD20, KCTD6, KDM1B, KDM3A, KDM4C, KDM7A, KEL, KERA, KGD4, KIAA0040, KIAA0825, KICS2, KIF13A, KIF19, KIF27, KIFAP3, KLC1, KLF11, KLF4, KLF6, KLHDC2, KLHL10, KLHL6, KLK4, KMO, KMT5B, KRCC1, KRT23, KRTAP10-12, KRTAP19-3, KRTAP5-4, KY, KYNU, LACC1, LAMP3, LANCL2, LASP1, LAT2, LCMT2, LDLRAD3, LDLRAP1, LENEP, LENG8, LEPROTL1, LGALS9C, LGALSL, LGMN, LGR4, LHFPL5, LHX2, LILRA1, LILRA3, LILRB1, LILRB2, LIMK1, LIMK2, LIN7A, LIPA, LIPT2, LMBR1L, LMF2, LMO4, LMTK2, LONP1, LPAR1, LPAR2, LPCAT2, LPIN1, LPL, LRIG2, LRRC25, LRRC40, LRRC69, LRRC74A, LRRFIP1, LRRK2, LSM1, LSM14B, LSM6, LSP1, LTBP2, LTBP3, LY6E, LY75-CD302, LY9, LYAR, LYN, LYPLA2, LYRM4, LYZ, LZTR1, MACF1, MACIR, MADD, MAFF, MAGEB5, MAGEL2, MAK16, MAN2A1, MAP1S, MAP3K8, MAP4K2, MAP4K3, MAP4K4, MAP7, MARCKS, MARCO, MATK, MB21D2, MBD2, MBP, MBTPS2, MCCC2, MCL1, MCOLN1, MCOLN2, MCRIP1, MCRIP2, MCTP1, MCUB, MDC1, MDM2, MDP1, ME3, MED13L, MED15, MED21, MED23, MELTF, MEP1A, MESP1, METRNL, METTL16, METTL9, MEX3D, MFHAS1, MFSD11, MFSD12, MGAM, MGAT4A, MGMT, MIA3, MIB1, MICA, MICAL1, MICAL3, MID2, MILR1, MINDY2, MIS12, MKKS, MKS1, MLF2, MLH1, MLPH, MME, MMP14, MMP2, MMP7, MMP9, MORC1, MPEG1, MPHOSPH10, MPP1, MPV17, MR1, MRAS, MRC1, MREG, MRGBP, MRGPRX4, MRI1, MRNIP, MROH1, MROH6, MRPL13, MRPL36, MRPL52, MRPS27, MS4A12, MSI2, MSN, MST1, MT1A, MT1B, MT1E, MT1F, MT1G, MT1H, MT1HL1, MT1M, MT1X, MT2A, MTCH1, MTERF1, MTF1, MTHFD2, MTRR, MTUS1, MTX1, MUC13, MVB12A, MVK, MXD1, MXRA7, MYB, MYBPC2, MYBPH, MYCBP2, MYG1, MYL9, MYLK2, MYNN, MYO10, MYO18A, MYO1B, MYO5A, MYO9A, MYOF, MYOZ1, N4BP1, NAB1, NABP1, NACC1, NAGK, NAGPA, NAMPT, NAPG, NAT9, NAV1, NAXE, NBEAL2, NBN, NBPF20, NBPF8, NBPF9, NCF1, NCF4, NCK1, NCOA1, NCOA4, NCR3LG1, NCS1, NDUFS7, NECAP2, NECTIN1, NEDD4L, NELFE, NES, NEU1, NEURL2, NFE2L1, NFE2L2, NFE2L3, NFIA, NFKB1, NFKB2, NFKBIA, NFKBID, NFKBIE, NFKBIZ, NHSL1, NHSL2, NID1, NIN, NIPAL4, NIPSNAP3A, NIT2, NKAPD1, NLN, NLRC3, NLRP12, NLRP13, NLRP3, NMB, NME6, NMUR1, NOD2, NOL7, NOL8, NOTCH2, NPAS2, NPPA, NR3C1, NR4A3, NRGN, NRIP1, NRIP2, NRP2, NRROS, NSL1, NT5DC1, NTF4, NUB1, NUBP1, NUDCD2, NUDT11, NUDT12, NUDT15, NUDT17, NUDT4, NUMB, NUP107, NUP210, NUP62, NUP93, NXPE3, NXT2, OARD1, OASL, OCIAD2, OCSTAMP, OLFML2B, OPHN1, OPTN, OR10A2, OR10A4, OR10H1, OR1B1, OR1J2, OR1N2, OR1Q1, OR2A4, OR2AK2, OR2G2, OR2L5, OR2S2, OR4F15, OR4K1, OR4N4, OR51F1, OR52E8, OR52H1, OR5AN1, OR5D18, OR5P3, OR5T3, OR6B1, OR6C3, OR9A2, ORM1, OSBP2, OSBPL2, OSBPL6, OSER1, OSGEPL1, OSGIN1, OTUB2, OTUD1, OVOL1, OXER1, P2RX1, P2RX5, P4HA1, P4HA2, PAFAH1B1, PAGE2, PAK1, PALD1, PALMD, PALS1, PANX2, PAPOLG, PAPSS2, PARD6B, PARM1, PARN, PARP15, PARP16, PARP4, PATL2, PBRM1, PBX4, PCMT1, PCMTD1, PCNX1, PCSK6, PDAP1, PDE1B, PDE3B, PDE4DIP, PDE6D, PDE8A, PDGFA, PDGFC, PDHX, PDIA3, PDIA5, PDLIM4, PDP2, PDPN, PDS5B, PDXK, PEA15, PEAK1, PEAK3, PECR, PELI1, PEPD, PERP, PEX14, PGAP6, PGGT1B, PGS1, PHC2, PHF20, PHF21A, PHF3, PHF7, PHKA1, PHLDA1, PHLDB1, PHYKPL, PIBF1, PID1, PIGH, PIK3AP1, PILRA, PINK1, PJA2, PKD1L1, PKN2, PLA2G15, PLA2G4C, PLAC8, PLAGL2, PLBD2, PLCB2, PLCG2, PLCXD1, PLD2, PLD3, PLD4, PLEKHA5, PLEKHM1, PLEKHM3, PLEKHO1, PLIN4, PLK3, PLP2, PLRG1, PLSCR1, PLTP, PLXNA1, PLXNB2, PMP22, PMS2, PNMA1, PNPLA1, PNPLA3, PNPLA6, PNPT1, PODXL, POLK, POLM, POLR2J3, POLR3GL, POP4, POR, POU2F2, PPARG, PPAT, PPFIBP2, PPID, PPIG, PPIL2, PPIL3, PPM1A, PPM1D, PPM1E, PPM1N, PPME1, PPP1R21, PPP2R3A, PPP3CA, PPP4C, PRAM1, PRDM1, PRDM9, PRDX1, PREX1, PRG2, PRKACB, PRKCD, PROKR1, PRPF39, PRPF40A, PRPF6, PRPH, PRRG3, PRSS22, PRSS27, PRXL2C, PSEN1, PSEN2, PSG6, PSG8, PSMA6, PSMB6, PSMC1, PSMC5, PSMD1, PSMD9, PSTPIP2, PTAFR, PTAR1, PTCH2, PTGER2, PTGES3L-AARSD1, PTGFRN, PTGIR, PTGR2, PTH1R, PTK2, PTPA, PTPN12, PTPN13, PTPN2, PTPN20, PTPN7, PTPRE, PTPRJ, PTPRU, PTRHD1, PTTG1IP, PTX3, PUM2, PVALB, PXK, PYDC2, PYGM, PYROXD1, PZP, QPCT, QTGAL, RAB10, RAB13, RAB21, RAB24, RAB39A, RAB3GAP2, RAB40A, RAB5A, RAB6B, RAB6C, RABGGTA, RAC2, RAD21, RAD51B, RAP1A, RAPGEF3, RAPGEFL1, RAPH1, RASA2, RASGEF1B, RASSF2, RASSF4, RBL2, RBM11, RBM7, RBMS1, RBP4, RBPJ, RBPMS2, RCN1, RECQL, REG3G, RELB, RELL2, RETREG1, RFC1, RFLNB, RGCC, RGL1, RHBDF1, RHD, RHOBTB2, RHOF, RHOU, RIGI, RIMKLA, RIN2, RIN3, RIOK1, RIOX2, RIPK1, RMND1, RNASE12, RNASE6, RNASE8, RNF126, RNF128, RNF144B, RNF187, RNF19B, RNF20, RNF39, RNPEPL1, ROR1, RPA4, RPL10, RPL11, RPL15, RPL36A, RPL41, RPL6, RPL7, RPL7L1, RPS28, RPS6KA1, RPS6KA2, RPS6KB2, RPS6KC1, RRAS, RSU1, RTL5, RTL8B, RTN1, RTN4R, RUFY1, RUVBL1, RWDD2A, S100A10, S100A13, S100A16, S100A4, S100A8, S100A9, S100Z, SACS, SAFB, SAMHD1, SAMSN1, SAMTOR, SARDH, SART3, SATB2, SAV1, SAXO5, SBF2, SCAI, SCAMP4, SCARB1, SCD, SCFD1, SCGB1D1, SCMH1, SCN8A, SCN9A, SCO2, SCRN3, SDC1, SDCCAG8, SDHAF2, SDR42E1, SDS, SDSL, SEC22B, SEC22C, SEC31B, SELPLG, SEMA3A, SEMA4A, SENP6, SERINC2, SERP2, SERPINA1, SERPINA3, SERPINB1, SERPINB8, SERPINF1, SESTD1, SEZ6L2, SF3A3, SF3B6, SFPQ, SFXN4, SGMS1, SGPP1, SGPP2, SGTB, SH2D1B, SH3D19, SH3GLB2, SH3KBP1, SH3PXD2B, SH3RF1, SH3RF3, SHB, SHMT1, SHPK, SHROOM4, SI, SIAH1, SIGLEC10, SIGLEC7, SIGLEC9, SIN3A, SIRPB2, SIRT1, SIX4, SKIC8, SKIL, SLAMF8, SLAMF9, SLC10A5, SLC11A2, SLC14A1, SLC15A3, SLC15A5, SLC16A10, SLC17A5, SLC1A4, SLC1A5, SLC20A1, SLC22A16, SLC22A8, SLC25A21, SLC25A29, SLC25A35, SLC25A36, SLC25A37, SLC25A40, SLC26A11, SLC29A3, SLC2A3, SLC2A5, SLC2A6, SLC30A1, SLC30A3, SLC35A1, SLC37A2, SLC38A11, SLC39A10, SLC39A11, SLC39A8, SLC43A1, SLC44A2, SLC45A3, SLC45A4, SLC46A3, SLC48A1, SLC49A3, SLC4A11, SLC4A8, SLC67A1, SLC6A12, SLC6A20, SLC75A1, SLC8B1, SLC9A1, SLC9A9, SLC9B2, SLCO2B1, SLCO3A1, SLFN5, SLU7, SMAD2, SMAP2, SMARCA2, SMG7, SMIM19, SMIM3, SMR3A, SNAI3, SNAP23, SNAPIN, SNRPF, SNTB1, SNUPN, SNX14, SNX2, SNX25, SNX27, SNX6, SOAT1, SOCS1, SOD2, SOFU1, SORT1, SOS2, SOX14, SOX7, SP100, SP2, SPACA6, SPAST, SPATA6, SPATA9, SPCS2, SPDYE1, SPDYE2, SPDYE5, SPG11, SPI1, SPINT1, SPINT2, SPN, SPNS1, SPOCD1, SPOPL, SPRING1, SPRR1B, SPRY2, SPRYD7, SPSB1, SPTBN1, SPTLC2, SPX, SQOR, SQSTM1, SRA1, SREK1IP1, SRGAP2, SRI, SRP72, SRSF4, SSB, SSRP1, ST14, ST3GAL1, ST6GALNAC4, ST6GALNAC6, ST8SIA4, STAC, STAC3, STAG1, STAM2, STAR, STARD4, STARD8, STAT3, STAU2, STEAP1, STEAP3, STK17B, STK3, STON2, STOX2, STRBP, STRN3, STX11, STXBP3, SUFU, SULT1C2, SUMO1, SUPT7L, SUSD2, SUSD6, SV2B, SYCE1L, SYN2, SYNE3, SYNGR1, SYNJ2, SYNPO2, SYS1, SYT11, SYT17, SYTL3, SYTL4, TAAR2, TADA2B, TAF1, TAF7, TAL1, TANK, TAOK2, TAOK3, TAS2R14, TAS2R20, TAS2R39, TAS2R42, TASL, TAX1BP1, TBC1D10C, TBC1D14, TBC1D2, TBC1D5, TBC1D7, TBC1D8, TBC1D9, TBK1, TBL1XR1, TBPL1, TCAF1, TCF24, TCF4, TCF7L2, TCIRG1, TCP11L1, TDRD6, TDRD7, TDRD9, TDRKH, TECPR1, TECR, TEKTIP1, TES, TESK2, TET2, TEX38, TFEC, TFG, TFRC, TGFBR1, TGIF2LX, TGM2, TGM3, THADA, THAP1, THAP12, THOC5, THRA, THRAP3, THRB, TIAM2, TIFAB, TIGAR, TIMMDC1, TIMP1, TIMP3, TIMP4, TIPE3, TIPRL, TJP2, TKT, TLCD4, TLE1, TLE3, TLE4, TLE5, TLK1, TLN2, TLR1, TLR2, TLR4, TLR6, TLR8, TM4SF19, TMA16, TMC6, TMED6, TMED7-TICAM2, TMED9, TMEM106B, TMEM107, TMEM120B, TMEM131, TMEM131L, TMEM134, TMEM144, TMEM156, TMEM167B, TMEM181, TMEM190, TMEM216, TMEM222, TMEM236, TMEM255A, TMEM266, TMEM33, TMEM38B, TMEM50A, TMEM50B, TMEM51, TMEM53, TMEM63A, TMEM71, TMEM91, TMEM94, TMOD2, TMPRSS9, TMTC2, TNF, TNFAIP3, TNFAIP6, TNFAIP8, TNFRSF10B, TNFRSF12A, TNFRSF14, TNFRSF1B, TNFRSF21, TNFSF14, TNIK, TNIP1, TNIP2, TNIP3, TNNI2, TNNT1, TNS3, TOB1, TOGARAM2, TOM1L1, TOM1L2, TOMM34, TOMM40, TOP1, TOP2B, TOP6BL, TOPORS, TOR1AIP1, TP53BP2, TPD52L1, TPD52L2, TPRA1, TRA2A, TRAF3, TRAF5, TRAFD1, TRAPPC13, TRAPPC4, TREM2, TRIB1, TRIB2, TRIM14, TRIM24, TRIM36, TRIM46, TRIM54, TRMT61B, TRPM5, TRPS1, TRPV2, TSC22D4, TSG101, TSHZ3, TSPAN12, TSPAN13, TSPAN15, TSPAN32, TSPYL1, TSTD1, TTC1, TTC32, TTC9C, TTI2, TTLL1, TTYH2, TTYH3, TUBA8, TUBB4A, TULP3, TUT7, TXLNB, TXNDC15, TXNRD1, TYR, UACA, UBA3, UBAP1, UBE2E1, UBE2W, UBXN1, UCHL1, UCN, UCN3, UFSP2, UGCG, UGP2, UGT2B10, UGT2B17, UGT2B7, UNC13B, UNC45B, USF2, USF3, USP13, USP2, USP25, USP3, USP6NL, UTP14A, UTS2, UVRAG, VAMP2, VAMP4, VAT1, VAV1, VCAN, VDR, VKORC1, VLDLR, VMAC, VMO1, VNN1, VNN2, VPS26C, VPS35, VRK2, VSIG4, VSTM1, VTA1, VWA3B, VWA5A, VWC2, VWF, WAC, WASF1, WASHC2C, WASHC5, WBP11, WDFY2, WDFY3, WDR11, WDR5, WDR62, WDR74, WDR75, WNT2B, WNT9B, WRN, WTAP, WWC2, WWC3, WWP1, WWTR1, XAF1, XAGE5, XKR3, YBX3, YIPF2, YJU2B, YPEL4, YWHAH, ZBED3, ZBED8L, ZBTB10, ZBTB17, ZBTB21, ZBTB34, ZC2HC1A, ZC3H12A, ZC3H12C, ZCCHC17, ZCCHC2, ZCCHC3, ZCCHC4, ZCCHC8, ZDHHC11, ZDHHC12, ZDHHC18, ZDHHC3, ZEB1, ZEB2, ZFP36L2, ZFP42, ZFP57, ZFP69, ZFPL1, ZG16, ZKSCAN8, ZMAT1, ZMAT4, ZMYM3, ZMYM5, ZNF146, ZNF217, ZNF224, ZNF25, ZNF266, ZNF267, ZNF277, ZNF3, ZNF300, ZNF304, ZNF334, ZNF33A, ZNF345, ZNF347, ZNF350, ZNF366, ZNF429, ZNF44, ZNF441, ZNF467, ZNF471, ZNF484, ZNF501, ZNF507, ZNF559-ZNF177, ZNF565, ZNF585B, ZNF587B, ZNF589, ZNF610, ZNF615, ZNF618, ZNF626, ZNF639, ZNF641, ZNF649, ZNF667, ZNF675, ZNF682, ZNF703, ZNF705A, ZNF706, ZNF726, ZNF737, ZNF76, ZNF816, ZNF841, ZNF844, ZNF862, ZNG1A, ZNG1B, ZNG1E, ZNHIT2, ZNHIT3, ZNHIT6, ZP3, ZSCAN29, ZSCAN31, ZSCAN5C, ZYX

Column: 401_2020_2193_MOESM4_ESM.xlsx-S3-Unnamed_3
Caption: Supplementary material 4 (XLSX 13 kb)
Genes (17): CCDC88C, CD151, CRHR1, CSF1, EPB41L1, FABP4, HAMP, HSPB1, IFNA10, ITGA3, MMP7, OR9A2, SORT1, TNFRSF12A, TREM2, USP2, UTS2

Column: 401_2020_2193_MOESM5_ESM.xlsx-S4-Table_S4_TREM2_co-expressed_genes_and_differentially_expressed_genes_in_NHD_patients
Caption: Supplementary material 5 (XLSX 514 kb)
Genes (171): ABCG2, ACSM5, ADAMDEC1, ADAP2, AFAP1L1, AIFM2, ALOX5AP, AOAH, ARL11, ARMC9, ASPHD1, ATOSA, ATP6V0D2, B4GALT6, BCAP31, BHLHE41, BTG2, CA2, CCL13, CCL22, CCL7, CD163, CD1A, CD300LB, CD300LF, CD33, CD48, CD52, CDK18, CEP70, CFP, CIPC, CIROZ, CLEC10A, CLEC7A, CLMP, CMKLR1, CRABP2, CRISPLD2, CSF2RA, CXCL5, CYBB, CYGB, CYRIA, DCSTAMP, DNAJB2, DPYSL3, DSC2, DSE, EBI3, ECM1, EIF5A2, EPAS1, EPN2, EVI2A, EVL, FABP4, FAM20C, FCHO2, FCMR, FNBP1, GNA15, GOLGA7B, GPAT3, GPR141, GPR82, GPR84, GSDMA, HAMP, HCK, HCST, HMG20B, HSPB1, IL1B, ITGA3, ITGAL, KCNA10, KCNK13, KCP, KMO, LACC1, LILRB1, LILRB2, LPAR1, LPL, LRRC25, LY9, MARCHF1, MARCO, MATK, ME3, MEP1A, MFSD12, MMP2, MPEG1, MT1B, MTARC1, MYBPH, MYL9, MYOZ1, NAMPT, NCOA1, NFKBIZ, NHSL2, NLRP3, NMB, NOD2, NRP2, OCSTAMP, OTUD1, PDPN, PID1, PIK3AP1, PLCXD1, PLD4, PLIN4, POU2F2, PRDM1, PRKCD, PTAFR, RAB39A, RGCC, RNF19B, RPS6KB2, RPS6KC1, RTN1, RTN4R, S100A16, S100A9, SAMSN1, SDC1, SDS, SERPINA1, SH3PXD2B, SIGLEC9, SLAMF8, SLAMF9, SLC15A3, SLC2A6, SLC39A10, SLC44A2, SNAI3, SPN, SPTLC2, TBPL1, TCF4, TCF7L2, TDRD6, TDRKH, TGFBR1, TIMP3, TJP2, TLE4, TLR1, TLR4, TLR8, TNFRSF1B, TNIK, TNNI2, TOMM40, TRAF3, TRAF5, TRIM36, TSHZ3, USP2, VSIG4, WWP1, WWTR1, ZEB1, ZNF366, ZNF589

Column: 401_2020_2193_MOESM5_ESM.xlsx-S4-Unnamed_1
Caption: Supplementary material 5 (XLSX 514 kb)
Genes (169): ABCG2, ACSM5, ADAMDEC1, ADAP2, AFAP1L1, AIFM2, ALOX5AP, AOAH, ARL11, ARMC9, ASPHD1, ATOSA, ATP6V0D2, B4GALT6, BCAP31, BHLHE41, BTG2, CA2, CCL13, CCL22, CCL7, CD163, CD1A, CD300LB, CD300LF, CD33, CD48, CD52, CDK18, CEP70, CFP, CIPC, CIROZ, CLEC10A, CLEC7A, CLMP, CMKLR1, CRABP2, CRISPLD2, CSF2RA, CXCL5, CYBB, CYGB, CYRIA, DCSTAMP, DNAJB2, DPYSL3, DSC2, DSE, EBI3, ECM1, EIF5A2, EPAS1, EPN2, EVI2A, EVL, FABP4, FAM20C, FCHO2, FCMR, FNBP1, GNA15, GOLGA7B, GPAT3, GPR141, GPR82, GPR84, GSDMA, HAMP, HCK, HCST, HMG20B, HSPB1, IL1B, ITGA3, ITGAL, KCNA10, KCNK13, KCP, KMO, LACC1, LILRB1, LILRB2, LPAR1, LPL, LRRC25, LY9, MARCO, MATK, ME3, MEP1A, MFSD12, MMP2, MPEG1, MT1B, MYBPH, MYL9, MYOZ1, NAMPT, NCOA1, NFKBIZ, NHSL2, NLRP3, NMB, NOD2, NRP2, OCSTAMP, OTUD1, PDPN, PID1, PIK3AP1, PLCXD1, PLD4, PLIN4, POU2F2, PRDM1, PRKCD, PTAFR, RAB39A, RGCC, RNF19B, RPS6KB2, RPS6KC1, RTN1, RTN4R, S100A16, S100A9, SAMSN1, SDC1, SDS, SERPINA1, SH3PXD2B, SIGLEC9, SLAMF8, SLAMF9, SLC15A3, SLC2A6, SLC39A10, SLC44A2, SNAI3, SPN, SPTLC2, TBPL1, TCF4, TCF7L2, TDRD6, TDRKH, TGFBR1, TIMP3, TJP2, TLE4, TLR1, TLR4, TLR8, TNFRSF1B, TNIK, TNNI2, TOMM40, TRAF3, TRAF5, TRIM36, TSHZ3, USP2, VSIG4, WWP1, WWTR1, ZEB1, ZNF366, ZNF589
